Source: Rummagene, which extracts columns of genes from supplementary tables. Genes are given as human symbols even where the study used another organism, and not in the table's order.

Genes (13): ACAD10, BIRC6, CYP2A7, DSG3, KLHL23, MALL, MBTPS1, NUP155, PNPLA7, RNASET2, SLFN13, SMN1, TACC3
Column: ejhg201273a.nxml--Gene_1
Caption: novo duplication of 22q13 in individual 3379.3 with predicted breakpoints in SHANK3 and RPL23AP82 (**Table 1**)  CNVs identified in probands from the IMGSAC cohort with potential to result in a fusion transcriptLTBP1LIMS3-LOC440895SSBFGFR3C5orf42SMN2RPS6KA2SEC16AMAPKAPK5SLC38A8SLFN11DSG4CYP2A6SHANK3

Genes (13): CPLANE1, CYP2A6, DSG4, FGFR3, LTBP1, MAPKAPK5, RPS6KA2, SEC16A, SHANK3, SLC38A8, SLFN11, SMN2, SSB
Column: ejhg201273a.nxml--Gene_2

Paper: PMC3476715
